Paper: PMC11763575
Gene lists read by software from the paper's tables and supplementary files (Rummagene). Names were converted to human gene symbols, whatever the organism studied; row order is not kept.

Column: cells-14-00068.nxml-Table_1-Gene
Genes (6): CTNS, CTSA, GAA, IDUA, NEU1, SMPD1
